Paper: PMC7131892 (part 6 of 222)
Gene lists read by software from the paper's tables and supplementary files (Rummagene). Names were converted to human gene symbols, whatever the organism studied; row order is not kept.

Column: NIHMS1554664-supplement-Sup_DataSet_5.xlsx-GO_ADHD-Unnamed_173
Caption: top of the list by performing an incremental enrichment analysis (Methods, see Supplementary Data 4–**5**)  Supplementary Data 5 Gene ontologies of brain disorder risk genes based on cMAGMA
Genes (21): ATOH1, BAG5, BCL2, CDC25C, DLG2, EGFR, F2, GCNT4, GTPBP8, HOXA10, MMP16, PCBP1, PKLR, PRICKLE1, RHOT2, SEPTIN12, SYN3, TADA2B, TRAP1, TRIM28, UBXN7

Column: NIHMS1554664-supplement-Sup_DataSet_5.xlsx-GO_ADHD-Unnamed_174
Caption: top of the list by performing an incremental enrichment analysis (Methods, see Supplementary Data 4–**5**)  Supplementary Data 5 Gene ontologies of brain disorder risk genes based on cMAGMA
Genes (21): ARNT2, ATOH1, BICD1, CCT2, CNOT11, EPHA1, GNAL, GNL3, GRIK2, GYPA, HCN3, HOXB7, KATNB1, LATS1, METTL16, NAA11, P4HTM, PPP1CC, RELA, TMEM64, TMTC3

Column: NIHMS1554664-supplement-Sup_DataSet_5.xlsx-GO_ADHD-Unnamed_175
Caption: top of the list by performing an incremental enrichment analysis (Methods, see Supplementary Data 4–**5**)  Supplementary Data 5 Gene ontologies of brain disorder risk genes based on cMAGMA
Genes (21): BTG2, CAPS2, CLTC, DST, EXOC4, INSM1, OVOL1, PARP1, PCLO, PDCD6IP, PML, PTPN11, RAB40B, RHOBTB3, RPL38, SACK1A, SPIB, STXBP4, TYSND1, YWHAZ, ZFP36

Column: NIHMS1554664-supplement-Sup_DataSet_5.xlsx-GO_ADHD-Unnamed_176
Caption: top of the list by performing an incremental enrichment analysis (Methods, see Supplementary Data 4–**5**)  Supplementary Data 5 Gene ontologies of brain disorder risk genes based on cMAGMA
Genes (20): ARL5C, ATF4, C1QB, C8A, CDK1, CDKN2A, DET1, DNAI4, FZD6, GAREM1, GATA2, GFM2, MAPT, OR56A1, PRMT2, RALB, RARA, SMARCC1, SP3, TRIM44

Column: NIHMS1554664-supplement-Sup_DataSet_5.xlsx-GO_ADHD-Unnamed_177
Caption: top of the list by performing an incremental enrichment analysis (Methods, see Supplementary Data 4–**5**)  Supplementary Data 5 Gene ontologies of brain disorder risk genes based on cMAGMA
Genes (20): CCL13, CNOT9, FURIN, GEM, GPN2, HCLS1, KDM6B, MAGI2, MMP14, MRPS12, PPIB, RELA, SHC3, STAT5B, TCAP, TEKT5, TXNL4A, UBB, VCP, ZNF385A

Column: NIHMS1554664-supplement-Sup_DataSet_5.xlsx-GO_ADHD-Unnamed_178
Caption: top of the list by performing an incremental enrichment analysis (Methods, see Supplementary Data 4–**5**)  Supplementary Data 5 Gene ontologies of brain disorder risk genes based on cMAGMA
Genes (20): ATP8A2, CABYR, CHRNA9, CSNK1D, CTBP2, DIRAS2, EIF2AK4, GABRD, INSM1, MOAP1, PLK1, PROK1, RAB13, RPL26, RPL32, SPNS2, TCF7L2, TRIM8, TSPAN33, UTS2R

Column: NIHMS1554664-supplement-Sup_DataSet_5.xlsx-GO_ADHD-Unnamed_179
Caption: top of the list by performing an incremental enrichment analysis (Methods, see Supplementary Data 4–**5**)  Supplementary Data 5 Gene ontologies of brain disorder risk genes based on cMAGMA
Genes (20): ABTB2, C1QC, CCR4, DNAAF1, ENSA, EPHB2, GFI1, ILF3, OR5T1, P2RX2, PMAIP1, PPID, PTPRJ, RAG2, RASEF, RIT1, SMAD3, SMARCC1, TMF1, TPRN

Column: NIHMS1554664-supplement-Sup_DataSet_5.xlsx-GO_ADHD-Unnamed_180
Caption: top of the list by performing an incremental enrichment analysis (Methods, see Supplementary Data 4–**5**)  Supplementary Data 5 Gene ontologies of brain disorder risk genes based on cMAGMA
Genes (20): APP, ARF6, ARL8A, BCL2, C1R, CAV3, CENPS, CKB, CSF1, EPHA5, MAF, MICAL2, NGDN, PAK1, PHB1, POGZ, SHISA7, SPDYA, STAT5B, UCHL1

Column: NIHMS1554664-supplement-Sup_DataSet_5.xlsx-GO_ADHD-Unnamed_181
Caption: top of the list by performing an incremental enrichment analysis (Methods, see Supplementary Data 4–**5**)  Supplementary Data 5 Gene ontologies of brain disorder risk genes based on cMAGMA
Genes (20): ACE, AKT1, BAG5, BMS1, CCSAP, DHX36, ELOF1, GALR2, IFNB1, JTB, LRRK2, PDE4B, PTPN11, RHOB, RPS3, SENP2, SKP2, WDR81, WNT2B, ZNF683

Column: NIHMS1554664-supplement-Sup_DataSet_5.xlsx-GO_ADHD-Unnamed_182
Caption: top of the list by performing an incremental enrichment analysis (Methods, see Supplementary Data 4–**5**)  Supplementary Data 5 Gene ontologies of brain disorder risk genes based on cMAGMA
Genes (20): ANKRD53, CCT2, CDC25A, FEZ1, FOXC2, GABRB2, GATA2, LCK, MYCN, NLRP12, NR2F1, PCSK7, PPIH, RAB8B, RALB, RPL36, SH2D5, SPAG17, TMEM88, ZFP36L1

Column: NIHMS1554664-supplement-Sup_DataSet_5.xlsx-GO_ADHD-Unnamed_183
Caption: top of the list by performing an incremental enrichment analysis (Methods, see Supplementary Data 4–**5**)  Supplementary Data 5 Gene ontologies of brain disorder risk genes based on cMAGMA
Genes (20): ARIH1, BCL10, COG7, DLGAP2, FMN2, IKZF1, KCNMB1, LRP4, LRRC15, MRPL34, OMA1, POLE, RABL2A, RALB, RANBP3L, RRAD, SLC17A8, SLC8A1, SOX11, TAOK2

Column: NIHMS1554664-supplement-Sup_DataSet_5.xlsx-GO_ADHD-Unnamed_184
Caption: top of the list by performing an incremental enrichment analysis (Methods, see Supplementary Data 4–**5**)  Supplementary Data 5 Gene ontologies of brain disorder risk genes based on cMAGMA
Genes (20): APLNR, BICD1, CCN1, CDKN2AIP, CTNND1, CUL5, EGFR, GNGT2, ISG15, ISG20, JUN, KIF5A, NCSTN, OR56A4, PKP4, QRSL1, RAB5A, TERT, TGIF1, TSHZ1

Column: NIHMS1554664-supplement-Sup_DataSet_5.xlsx-GO_ADHD-Unnamed_185
Caption: top of the list by performing an incremental enrichment analysis (Methods, see Supplementary Data 4–**5**)  Supplementary Data 5 Gene ontologies of brain disorder risk genes based on cMAGMA
Genes (19): ARC, COP1, CXCR6, DYNC1LI1, GATA2, GNG8, GRIN2A, HMGB1, HYDIN, JUN, MC4R, ORC5, PDGFC, PDGFRA, PRKRA, PTPN14, SESN2, STAR, TNIP2

Column: NIHMS1554664-supplement-Sup_DataSet_5.xlsx-GO_ADHD-Unnamed_186
Caption: top of the list by performing an incremental enrichment analysis (Methods, see Supplementary Data 4–**5**)  Supplementary Data 5 Gene ontologies of brain disorder risk genes based on cMAGMA
Genes (20): ADA, CCR3, COL4A2, CTSS, DACT1, EFNA1, EIF3G, FZD2, GJA1, LRRTM3, MYO1E, NEUROG2, NR6A1, RAB43, RAB8A, RABL3, RASA1, RCC1, S100A8, SMAD3

Column: NIHMS1554664-supplement-Sup_DataSet_5.xlsx-GO_ADHD-Unnamed_187
Caption: top of the list by performing an incremental enrichment analysis (Methods, see Supplementary Data 4–**5**)  Supplementary Data 5 Gene ontologies of brain disorder risk genes based on cMAGMA
Genes (20): AHSP, AKTIP, BOD1, CCR4, E2F7, EFNA3, ELF5, GRK2, GRM3, IHH, MB, MTRFR, PAK1, POLR2A, RHEBL1, SCRIB, SRPRB, UTRN, WDR19, ZBTB7A

Column: NIHMS1554664-supplement-Sup_DataSet_5.xlsx-GO_ADHD-Unnamed_188
Caption: top of the list by performing an incremental enrichment analysis (Methods, see Supplementary Data 4–**5**)  Supplementary Data 5 Gene ontologies of brain disorder risk genes based on cMAGMA
Genes (20): AHI1, AP3S2, BANK1, BRD7, CARD11, CHCHD4, CHMP7, DAG1, GATA2, GNA12, HMGA2, HSPD1, NEUROG1, OTUB1, PJA2, PRKD1, RPL27, SOX2, TUBA1A, WNT10B

Column: NIHMS1554664-supplement-Sup_DataSet_5.xlsx-GO_ADHD-Unnamed_189
Caption: top of the list by performing an incremental enrichment analysis (Methods, see Supplementary Data 4–**5**)  Supplementary Data 5 Gene ontologies of brain disorder risk genes based on cMAGMA
Genes (20): AXIN2, BMPR2, CFAP251, FOXO1, HTR2B, IFI16, LDB1, NRIP1, OTUD3, PC, PLA2G6, RAB19, RARA, RHBDD1, SHMT2, STXBP4, TACC1, THY1, TMIE, TUBA1C

Column: NIHMS1554664-supplement-Sup_DataSet_5.xlsx-GO_ADHD-Unnamed_190
Caption: top of the list by performing an incremental enrichment analysis (Methods, see Supplementary Data 4–**5**)  Supplementary Data 5 Gene ontologies of brain disorder risk genes based on cMAGMA
Genes (20): AK3, ANGPT1, ARL6IP5, CPA3, CRTAP, CTBP2, CUL5, DDN, DHRS7C, DNAH3, L3MBTL3, LIN28A, NEUROG1, RAB4B, SETDB2, SHISA9, STX8, TERF1, THRB, TSHZ2

Column: NIHMS1554664-supplement-Sup_DataSet_5.xlsx-GO_ADHD-Unnamed_191
Caption: top of the list by performing an incremental enrichment analysis (Methods, see Supplementary Data 4–**5**)  Supplementary Data 5 Gene ontologies of brain disorder risk genes based on cMAGMA
Genes (19): AKAP6, BANF1, CDKN2A, CLEC3B, DYNC1I1, EEF2, GATA4, GLUD1, MAFB, PA2G4, PPEF2, PTCD3, RNF139, SATB1, SLC24A3, SNCA, TAF10, USH1G, ZBTB2

Column: NIHMS1554664-supplement-Sup_DataSet_5.xlsx-GO_ADHD-Unnamed_192
Caption: top of the list by performing an incremental enrichment analysis (Methods, see Supplementary Data 4–**5**)  Supplementary Data 5 Gene ontologies of brain disorder risk genes based on cMAGMA
Genes (19): CFAP298, CHMP6, GIGYF2, HLX, MELTF, MRPL35, MTG1, NOG, PLAG1, POU4F2, PRKN, RNF34, RPS3, RUVBL2, SFRP2, SKI, TADA3, TSR1, WEE1

Column: NIHMS1554664-supplement-Sup_DataSet_5.xlsx-GO_ADHD-Unnamed_193
Caption: top of the list by performing an incremental enrichment analysis (Methods, see Supplementary Data 4–**5**)  Supplementary Data 5 Gene ontologies of brain disorder risk genes based on cMAGMA
Genes (19): CD28, CSN3, DRD2, DUSP2, GPR37, IL10, LGR4, MCM7, MMAA, NKD2, PER2, POU4F1, PRSS12, RAB4A, RFX7, SIRT7, STARD9, TBX1, TRDN

Column: NIHMS1554664-supplement-Sup_DataSet_5.xlsx-GO_ADHD-Unnamed_194
Caption: top of the list by performing an incremental enrichment analysis (Methods, see Supplementary Data 4–**5**)  Supplementary Data 5 Gene ontologies of brain disorder risk genes based on cMAGMA
Genes (19): BCL2, CDT1, DAB2, EEFSEC, GCM1, GNG4, GUF1, H1-0, HDAC3, HMGA2, LAT, LRRC51, NAA15, NCK1, NEUROG1, PARP10, PLK2, RACGAP1, TPCN1

Column: NIHMS1554664-supplement-Sup_DataSet_5.xlsx-GO_ADHD-Unnamed_195
Caption: top of the list by performing an incremental enrichment analysis (Methods, see Supplementary Data 4–**5**)  Supplementary Data 5 Gene ontologies of brain disorder risk genes based on cMAGMA
Genes (19): ALDH1A3, ARF4, BCL2, CASP3, CDC25C, CDK2AP2, DNAI3, FOXF2, IMPACT, NDN, NPSR1, RAD23A, SUPT5H, TNFRSF13B, TNIP1, TUBA3E, UNK, USP19, VEGFC

Column: NIHMS1554664-supplement-Sup_DataSet_5.xlsx-GO_ADHD-Unnamed_196
Caption: top of the list by performing an incremental enrichment analysis (Methods, see Supplementary Data 4–**5**)  Supplementary Data 5 Gene ontologies of brain disorder risk genes based on cMAGMA
Genes (19): ANK3, ARL11, ERAL1, GABPA, HDAC2, IST1, KIF26B, KLKB1, MIF, MYO7A, PINK1, PTEN, RELA, RFWD3, RHOH, SLITRK6, SOX1, TMEM203, TTBK1

Column: NIHMS1554664-supplement-Sup_DataSet_5.xlsx-GO_ADHD-Unnamed_197
Caption: top of the list by performing an incremental enrichment analysis (Methods, see Supplementary Data 4–**5**)  Supplementary Data 5 Gene ontologies of brain disorder risk genes based on cMAGMA
Genes (19): CDC123, CLEC4G, DAP3, E2F6, ITGB2, JAG2, LYN, P2RX2, POU3F2, PRNP, RAB31, RIT2, RNF217, SHH, SLC16A1, SULF1, TCF4, TEKT4, TRIB1

Column: NIHMS1554664-supplement-Sup_DataSet_5.xlsx-GO_ADHD-Unnamed_198
Caption: top of the list by performing an incremental enrichment analysis (Methods, see Supplementary Data 4–**5**)  Supplementary Data 5 Gene ontologies of brain disorder risk genes based on cMAGMA
Genes (18): CATSPER4, CFAP221, CRADD, DRD3, FXN, GAS6, GFM1, GUCY1A2, IGHMBP2, LARP1, MAP2K5, MCMBP, PSMD1, ROR1, SHC1, SMYD3, ST18, USP19

Column: NIHMS1554664-supplement-Sup_DataSet_5.xlsx-GO_ADHD-Unnamed_199
Caption: top of the list by performing an incremental enrichment analysis (Methods, see Supplementary Data 4–**5**)  Supplementary Data 5 Gene ontologies of brain disorder risk genes based on cMAGMA
Genes (18): CDK1, CDKN2A, DPH2, FBXO32, GABRA5, GLMN, HES5, IRF7, NAA16, PELO, PRSS37, RAB3B, RTF1, S100A14, SAR1B, SH2B2, TMPRSS2, TRIM46

Column: NIHMS1554664-supplement-Sup_DataSet_5.xlsx-GO_ADHD-Unnamed_200
Caption: top of the list by performing an incremental enrichment analysis (Methods, see Supplementary Data 4–**5**)  Supplementary Data 5 Gene ontologies of brain disorder risk genes based on cMAGMA
Genes (18): CETN3, CLDN6, EIF2S1, GSN, HMGB1, HMGN2, INSIG1, LRP8, PBX1, RAB24, RAB3C, STK36, STOML2, STRA6, SWSAP1, TPCN2, TRIAP1, UBE2C

Column: NIHMS1554664-supplement-Sup_DataSet_5.xlsx-GO_ADHD-Unnamed_201
Caption: top of the list by performing an incremental enrichment analysis (Methods, see Supplementary Data 4–**5**)  Supplementary Data 5 Gene ontologies of brain disorder risk genes based on cMAGMA
Genes (18): BCR, CAMK2N1, CPN2, CTIF, DMTN, FLCN, KIF15, LRRK1, MYBL1, PLRG1, PMPCA, RAC3, RPS3, RYR1, SIVA1, SIX3, TOP1, TRAF6

Column: NIHMS1554664-supplement-Sup_DataSet_5.xlsx-GO_ADHD-Unnamed_202
Caption: top of the list by performing an incremental enrichment analysis (Methods, see Supplementary Data 4–**5**)  Supplementary Data 5 Gene ontologies of brain disorder risk genes based on cMAGMA
Genes (18): ADRA2A, BCL2, CASP7, CD55, DPH6, DPM3, DUSP5, FYCO1, GBP5, IFITM2, MAPKAPK2, MFN1, NAP1L4, PDZD7, SKA1, SMAD2, STC1, TEAD1

Column: NIHMS1554664-supplement-Sup_DataSet_5.xlsx-GO_ADHD-Unnamed_203
Caption: top of the list by performing an incremental enrichment analysis (Methods, see Supplementary Data 4–**5**)  Supplementary Data 5 Gene ontologies of brain disorder risk genes based on cMAGMA
Genes (17): ADAM8, CALR, CFAP100, DUSP19, EBF2, FMN2, HMX3, ISCA2, KIF20B, MTF1, NARS1, PRKN, RAB6B, RRM2, SAFB, SLC39A10, UBE2O

Column: NIHMS1554664-supplement-Sup_DataSet_5.xlsx-GO_ADHD-Unnamed_204
Caption: top of the list by performing an incremental enrichment analysis (Methods, see Supplementary Data 4–**5**)  Supplementary Data 5 Gene ontologies of brain disorder risk genes based on cMAGMA
Genes (18): ADAR, ANAPC2, ANXA6, CADPS, CDK20, CENPS-CORT, HMX2, IFT122, ITGAV, P4HB, PIWIL4, PTEN, RAB33B, RAD23A, RFX8, RNF144A, SEC11C, SEPTIN14

Column: NIHMS1554664-supplement-Sup_DataSet_5.xlsx-GO_ADHD-Unnamed_205
Caption: top of the list by performing an incremental enrichment analysis (Methods, see Supplementary Data 4–**5**)  Supplementary Data 5 Gene ontologies of brain disorder risk genes based on cMAGMA
Genes (17): BOK, CDC25C, DAB2, FAT4, FRAS1, GNB2, HDAC2, HTT, IFIT1, KIF6, KLF11, PAQR6, PRKRA, RHOC, SCG5, SPDYA, YARS1

Column: NIHMS1554664-supplement-Sup_DataSet_5.xlsx-GO_ADHD-Unnamed_206
Caption: top of the list by performing an incremental enrichment analysis (Methods, see Supplementary Data 4–**5**)  Supplementary Data 5 Gene ontologies of brain disorder risk genes based on cMAGMA
Genes (17): AGO4, BCL2L11, C5AR1, CHEK2, DNAAF5, FOXH1, GNG12, JUN, LRP10, MITD1, MTBP, PHB1, PRKCD, RRAGA, SHROOM3, SLC52A2, TCF4

Column: NIHMS1554664-supplement-Sup_DataSet_5.xlsx-GO_ADHD-Unnamed_207
Caption: top of the list by performing an incremental enrichment analysis (Methods, see Supplementary Data 4–**5**)  Supplementary Data 5 Gene ontologies of brain disorder risk genes based on cMAGMA
Genes (17): ALPL, CARS2, CDC25A, EGF, GNA14, GTPBP2, ID4, LAMP1, LHFPL5, LONRF1, MAFG, MYO5A, POP5, PRKD1, SUN1, UBE2N, WNT9B

Column: NIHMS1554664-supplement-Sup_DataSet_5.xlsx-GO_ADHD-Unnamed_208
Caption: top of the list by performing an incremental enrichment analysis (Methods, see Supplementary Data 4–**5**)  Supplementary Data 5 Gene ontologies of brain disorder risk genes based on cMAGMA
Genes (17): EPB41, ERO1A, GABRB1, GNAQ, HES5, HINFP, KIF27, NLRP7, PER1, PRICKLE1, PRKN, RICTOR, RND1, SH3RF2, SYNCRIP, TNFRSF4, ZGPAT

Column: NIHMS1554664-supplement-Sup_DataSet_5.xlsx-GO_ADHD-Unnamed_209
Caption: top of the list by performing an incremental enrichment analysis (Methods, see Supplementary Data 4–**5**)  Supplementary Data 5 Gene ontologies of brain disorder risk genes based on cMAGMA
Genes (17): BORCS5, CALR, CAPRIN1, CDK5, CEP290, COL2A1, EEF1A1, ISG15, MOSMO, NODAL, PLCG2, RAB43, SERPINF2, SLFN11, SON, TIPARP, ZNF335

Column: NIHMS1554664-supplement-Sup_DataSet_5.xlsx-GO_ADHD-Unnamed_210
Caption: top of the list by performing an incremental enrichment analysis (Methods, see Supplementary Data 4–**5**)  Supplementary Data 5 Gene ontologies of brain disorder risk genes based on cMAGMA
Genes (17): AVPR1B, CDK4, DLL1, DPCD, HEYL, KLHL40, KLK6, LAMP1, LRIG3, MX1, PLK3, PLSCR1, PMF1, RAB37, YOD1, YWHAZ, ZBTB14

Column: NIHMS1554664-supplement-Sup_DataSet_5.xlsx-GO_ADHD-Unnamed_211
Caption: top of the list by performing an incremental enrichment analysis (Methods, see Supplementary Data 4–**5**)  Supplementary Data 5 Gene ontologies of brain disorder risk genes based on cMAGMA
Genes (17): CTDSP2, DUSP6, H2AZ1, IFNA2, KLK13, MMP14, NDEL1, NIBAN1, OPA1, RAB28, RHOD, RYR2, SLC51B, SYCE2, SYK, TOP1, ZNF746

Column: NIHMS1554664-supplement-Sup_DataSet_5.xlsx-GO_ADHD-Unnamed_212
Caption: top of the list by performing an incremental enrichment analysis (Methods, see Supplementary Data 4–**5**)  Supplementary Data 5 Gene ontologies of brain disorder risk genes based on cMAGMA
Genes (17): AGAP1, C2CD3, CALM1, CCNE2, CD55, DACT1, FOXN4, IL15, KIF7, MAFB, NF2, POLR2A, RC3H1, RORB, SPC24, TUBB8B, XDH

Column: NIHMS1554664-supplement-Sup_DataSet_5.xlsx-GO_ADHD-Unnamed_213
Caption: top of the list by performing an incremental enrichment analysis (Methods, see Supplementary Data 4–**5**)  Supplementary Data 5 Gene ontologies of brain disorder risk genes based on cMAGMA
Genes (17): BBS4, CHP1, FADD, GNG5, GRXCR1, IRF9, ITGA2, MRAS, MRPL44, MYO1A, NPLOC4, PRDX3, RNF166, RYR3, SFN, TAL1, ZNF502

Column: NIHMS1554664-supplement-Sup_DataSet_5.xlsx-GO_ADHD-Unnamed_214
Caption: top of the list by performing an incremental enrichment analysis (Methods, see Supplementary Data 4–**5**)  Supplementary Data 5 Gene ontologies of brain disorder risk genes based on cMAGMA
Genes (16): C1QTNF5, CHEK2, CRLF3, EIF5B, HJV, HRAS, MAP1A, MRPS9, MVB12B, NALF1, PINK1, SMAD4, SPRED1, TERT, USP7, VANGL2

Column: NIHMS1554664-supplement-Sup_DataSet_5.xlsx-GO_ADHD-Unnamed_215
Caption: top of the list by performing an incremental enrichment analysis (Methods, see Supplementary Data 4–**5**)  Supplementary Data 5 Gene ontologies of brain disorder risk genes based on cMAGMA
Genes (17): COL6A1, CREBRF, DNAAF19, EBF2, GSTM2, IFNL3, IGF2BP3, INSC, KCNE2, NPR2, PRKCB, RAB1B, SCN5A, STRC, TGFA, TMEM208, TYMS

Column: NIHMS1554664-supplement-Sup_DataSet_5.xlsx-GO_ADHD-Unnamed_216
Caption: top of the list by performing an incremental enrichment analysis (Methods, see Supplementary Data 4–**5**)  Supplementary Data 5 Gene ontologies of brain disorder risk genes based on cMAGMA
Genes (16): ACTG1, AK4, CEBPA, FGFR4, FIS1, HCN1, IREB2, MYO5B, PCBP2, PPBP, RAB6A, SIAH1, SMAD3, SOD1, TCIM, TSPAN5

Column: NIHMS1554664-supplement-Sup_DataSet_5.xlsx-GO_ADHD-Unnamed_217
Caption: top of the list by performing an incremental enrichment analysis (Methods, see Supplementary Data 4–**5**)  Supplementary Data 5 Gene ontologies of brain disorder risk genes based on cMAGMA
Genes (16): ADARB1, ADCY1, ARL4D, BCL10, BOLA2B, CDC25A, DCANP1, DIRAS3, GOLGA2, HOXA10, KIFC2, POLE, PSMC2, TACO1, TOMM7, UBE2F

Column: NIHMS1554664-supplement-Sup_DataSet_5.xlsx-GO_ADHD-Unnamed_218
Caption: top of the list by performing an incremental enrichment analysis (Methods, see Supplementary Data 4–**5**)  Supplementary Data 5 Gene ontologies of brain disorder risk genes based on cMAGMA
Genes (16): ANAPC10, CCN1, DPP4, GBP2, HNF4G, HOXB7, MRPL47, NLRP3, NOD2, PIDD1, RNF139, SRC, STING1, TEKT1, TIFAB, TUBB6

Column: NIHMS1554664-supplement-Sup_DataSet_5.xlsx-GO_ADHD-Unnamed_219
Caption: top of the list by performing an incremental enrichment analysis (Methods, see Supplementary Data 4–**5**)  Supplementary Data 5 Gene ontologies of brain disorder risk genes based on cMAGMA
Genes (14): CDK12, DIRAS1, DNAJC1, FGG, GBP4, HTT, MED30, PRKACB, PTTG1, RCC1, S100A9, TTC21A, UBE2G2, WWP2

Column: NIHMS1554664-supplement-Sup_DataSet_5.xlsx-GO_ADHD-Unnamed_220
Caption: top of the list by performing an incremental enrichment analysis (Methods, see Supplementary Data 4–**5**)  Supplementary Data 5 Gene ontologies of brain disorder risk genes based on cMAGMA
Genes (14): BTBD6, CDCA7L, EEF2, FGA, GNG7, GTPBP8, KIF5C, LMO4, LSM10, MDM4, MRPL50, PYHIN1, SPIDR, UVRAG

Column: NIHMS1554664-supplement-Sup_DataSet_5.xlsx-GO_ADHD-Unnamed_221
Caption: top of the list by performing an incremental enrichment analysis (Methods, see Supplementary Data 4–**5**)  Supplementary Data 5 Gene ontologies of brain disorder risk genes based on cMAGMA
Genes (14): CNOT7, CRABP2, CTNNB1, DNLZ, DYNLRB2, FGB, GJB2, GNL3, IFI16, NCBP1, RAD21, RHOG, UBE2E2, UBOX5

Column: NIHMS1554664-supplement-Sup_DataSet_5.xlsx-GO_ADHD-Unnamed_222
Caption: top of the list by performing an incremental enrichment analysis (Methods, see Supplementary Data 4–**5**)  Supplementary Data 5 Gene ontologies of brain disorder risk genes based on cMAGMA
Genes (14): AIM2, C3AR1, CDK5, FAF1, GUCY1A1, MAP4K2, METTL3, ODAD2, PLCB1, RPL35, SLC39A1, TRIM13, TUFM, ZSWIM7

Column: NIHMS1554664-supplement-Sup_DataSet_5.xlsx-GO_ADHD-Unnamed_223
Caption: top of the list by performing an incremental enrichment analysis (Methods, see Supplementary Data 4–**5**)  Supplementary Data 5 Gene ontologies of brain disorder risk genes based on cMAGMA
Genes (14): CNOT10, GDF7, GIMAP7, MYC, MYO7B, PCOLCE2, PHB2, PRKN, PRNP, REEP3, RHOBTB3, SACK1B, SMAD3, TRIM59

Column: NIHMS1554664-supplement-Sup_DataSet_5.xlsx-GO_ADHD-Unnamed_224
Caption: top of the list by performing an incremental enrichment analysis (Methods, see Supplementary Data 4–**5**)  Supplementary Data 5 Gene ontologies of brain disorder risk genes based on cMAGMA
Genes (14): ABRAXAS2, CLDN9, FNTA, GFM2, GPR132, NAA16, NKX3-1, RAB39A, RCHY1, RPS6, SIAH3, UBB, UBE2L3, WDPCP

Column: NIHMS1554664-supplement-Sup_DataSet_5.xlsx-GO_ADHD-Unnamed_225
Caption: top of the list by performing an incremental enrichment analysis (Methods, see Supplementary Data 4–**5**)  Supplementary Data 5 Gene ontologies of brain disorder risk genes based on cMAGMA
Genes (14): ADAM9, AFF3, APOBEC3G, ATP6V0C, C1QB, CHEK2, CLEC3B, CPEB2, EIF2S3B, ENTR1, IRGM, PHB1, SEPTIN8, TTLL6

Column: NIHMS1554664-supplement-Sup_DataSet_5.xlsx-GO_ADHD-Unnamed_226
Caption: top of the list by performing an incremental enrichment analysis (Methods, see Supplementary Data 4–**5**)  Supplementary Data 5 Gene ontologies of brain disorder risk genes based on cMAGMA
Genes (14): C1QA, CGAS, GET4, IQGAP3, KIF5B, LNPK, MRPL15, NOD2, PI4KA, RAP2B, STOX1, TNIP2, UBE2H, ZC3H12A

Column: NIHMS1554664-supplement-Sup_DataSet_5.xlsx-GO_ADHD-Unnamed_227
Caption: top of the list by performing an incremental enrichment analysis (Methods, see Supplementary Data 4–**5**)  Supplementary Data 5 Gene ontologies of brain disorder risk genes based on cMAGMA
Genes (14): APOBEC3D, DNAI2, E2F7, GEM, HYPK, KMT2D, MELTF, NAA20, NLRP10, PHLDB2, PTK2, RPS27L, THBS1, USP7

Column: NIHMS1554664-supplement-Sup_DataSet_5.xlsx-GO_ADHD-Unnamed_228
Caption: top of the list by performing an incremental enrichment analysis (Methods, see Supplementary Data 4–**5**)  Supplementary Data 5 Gene ontologies of brain disorder risk genes based on cMAGMA
Genes (14): APOBEC3C, CDK10, CFAP46, CTNNB1, NUDT2, PRKDC, PTAFR, RCE1, RNF180, RSL24D1, RSPO3, SRPRA, SUMO2, ZFYVE19

Column: NIHMS1554664-supplement-Sup_DataSet_5.xlsx-GO_ADHD-Unnamed_229
Caption: top of the list by performing an incremental enrichment analysis (Methods, see Supplementary Data 4–**5**)  Supplementary Data 5 Gene ontologies of brain disorder risk genes based on cMAGMA
Genes (14): CASP3, CFAP53, DIRAS2, FHIT, GNA12, HS3ST5, LIPT2, MAPRE2, MUC1, MX2, NPR1, PINX1, RPS24, UGT3A2

Column: NIHMS1554664-supplement-Sup_DataSet_5.xlsx-GO_ADHD-Unnamed_230
Caption: top of the list by performing an incremental enrichment analysis (Methods, see Supplementary Data 4–**5**)  Supplementary Data 5 Gene ontologies of brain disorder risk genes based on cMAGMA
Genes (13): A2M, CHMP4A, KLKB1, MAP3K2, MPHOSPH8, NKX3-1, PLA2G4F, PLK5, RASEF, RSPH9, RSPO2, SECISBP2L, TUBA8

Column: NIHMS1554664-supplement-Sup_DataSet_5.xlsx-GO_ADHD-Unnamed_231
Caption: top of the list by performing an incremental enrichment analysis (Methods, see Supplementary Data 4–**5**)  Supplementary Data 5 Gene ontologies of brain disorder risk genes based on cMAGMA
Genes (13): ARF6, ARRDC1, CER1, CHMP1B, DLC1, EIF4EBP1, GOLGA2, HNRNPD, MAGEF1, MAP2K1, RASGRP1, SEPTIN9, YWHAG

Column: NIHMS1554664-supplement-Sup_DataSet_5.xlsx-GO_ADHD-Unnamed_232
Caption: top of the list by performing an incremental enrichment analysis (Methods, see Supplementary Data 4–**5**)  Supplementary Data 5 Gene ontologies of brain disorder risk genes based on cMAGMA
Genes (12): BMS1, CCDC63, CD19, CDH2, CDT1, CNOT6L, DCUN1D3, GPER1, NOTCH1, PCBP2, SEPTIN5, SIN3A

Column: NIHMS1554664-supplement-Sup_DataSet_5.xlsx-GO_ADHD-Unnamed_233
Caption: top of the list by performing an incremental enrichment analysis (Methods, see Supplementary Data 4–**5**)  Supplementary Data 5 Gene ontologies of brain disorder risk genes based on cMAGMA
Genes (12): ADM, ARL5B, ATF7, ATL3, CPN2, GPR15LG, HAP1, PPA2, PTAFR, TUBA1A, UBE2J1, VCP

Column: NIHMS1554664-supplement-Sup_DataSet_5.xlsx-GO_ADHD-Unnamed_234
Caption: top of the list by performing an incremental enrichment analysis (Methods, see Supplementary Data 4–**5**)  Supplementary Data 5 Gene ontologies of brain disorder risk genes based on cMAGMA
Genes (12): ADSS1, CALR, MYO1H, P2RY1, PACSIN3, PPM1D, RAB8B, RGPD4, SMG5, TENM4, TUBA1C, YARS2

Column: NIHMS1554664-supplement-Sup_DataSet_5.xlsx-GO_ADHD-Unnamed_235
Caption: top of the list by performing an incremental enrichment analysis (Methods, see Supplementary Data 4–**5**)  Supplementary Data 5 Gene ontologies of brain disorder risk genes based on cMAGMA
Genes (12): DNAH12, HMGA2, ING2, KANK2, LDLRAD3, LYN, NOLC1, PKIA, PSMC3, RAB11B, TARBP2, WNT10B

Column: NIHMS1554664-supplement-Sup_DataSet_5.xlsx-GO_ADHD-Unnamed_236
Caption: top of the list by performing an incremental enrichment analysis (Methods, see Supplementary Data 4–**5**)  Supplementary Data 5 Gene ontologies of brain disorder risk genes based on cMAGMA
Genes (11): BTRC, CNIH2, DENR, F2, GNG2, ITGB1, P2RY6, PGAM1, RRAD, USP39, ZNF655

Column: NIHMS1554664-supplement-Sup_DataSet_5.xlsx-GO_ADHD-Unnamed_237
Caption: top of the list by performing an incremental enrichment analysis (Methods, see Supplementary Data 4–**5**)  Supplementary Data 5 Gene ontologies of brain disorder risk genes based on cMAGMA
Genes (11): ACSM1, ARIH1, ARL4C, FRMD5, GAS1, GKN1, IFNB1, KLC2, LATS2, PRIM1, WARS1

Column: NIHMS1554664-supplement-Sup_DataSet_5.xlsx-GO_ADHD-Unnamed_238
Caption: top of the list by performing an incremental enrichment analysis (Methods, see Supplementary Data 4–**5**)  Supplementary Data 5 Gene ontologies of brain disorder risk genes based on cMAGMA
Genes (11): BUB1, DDRGK1, FKRP, PDE3A, PLK1, QARS1, RAB42, RAB6A, SCG5, TICRR, VEGFC

Column: NIHMS1554664-supplement-Sup_DataSet_5.xlsx-GO_ADHD-Unnamed_239
Caption: top of the list by performing an incremental enrichment analysis (Methods, see Supplementary Data 4–**5**)  Supplementary Data 5 Gene ontologies of brain disorder risk genes based on cMAGMA
Genes (11): BACE2, CACNA1C, CLPX, CYP7B1, IRGQ, PDCD6IP, RAD9A, RPL3L, SSNA1, TFDP1, TUBB4B

Column: NIHMS1554664-supplement-Sup_DataSet_5.xlsx-GO_ADHD-Unnamed_240
Caption: top of the list by performing an incremental enrichment analysis (Methods, see Supplementary Data 4–**5**)  Supplementary Data 5 Gene ontologies of brain disorder risk genes based on cMAGMA
Genes (11): AP3S1, C1S, CDK1, LRRK2, MDM4, MSGN1, NBEA, RAB8A, RARG, RPS2, SMAD3

Column: NIHMS1554664-supplement-Sup_DataSet_5.xlsx-GO_ADHD-Unnamed_241
Caption: top of the list by performing an incremental enrichment analysis (Methods, see Supplementary Data 4–**5**)  Supplementary Data 5 Gene ontologies of brain disorder risk genes based on cMAGMA
Genes (11): CDCA4, CFC1B, CNOT7, DNHD1, GLRX5, KAT5, NKX3-1, NUGGC, RELA, RHEBL1, TOB1

Column: NIHMS1554664-supplement-Sup_DataSet_5.xlsx-GO_ADHD-Unnamed_242
Caption: top of the list by performing an incremental enrichment analysis (Methods, see Supplementary Data 4–**5**)  Supplementary Data 5 Gene ontologies of brain disorder risk genes based on cMAGMA
Genes (11): ADCY5, BBS12, CCBE1, CKS1B, ERBB2, GJC2, MBNL1, PDGFD, PHB1, RAB40C, TUBA1A

Column: NIHMS1554664-supplement-Sup_DataSet_5.xlsx-GO_ADHD-Unnamed_243
Caption: top of the list by performing an incremental enrichment analysis (Methods, see Supplementary Data 4–**5**)  Supplementary Data 5 Gene ontologies of brain disorder risk genes based on cMAGMA
Genes (11): COPG1, DAG1, FBXO22, GIGYF2, GJA1, GRB7, GRIN2A, MAP3K11, NKIRAS1, PRKCE, TUBA1C

Column: NIHMS1554664-supplement-Sup_DataSet_5.xlsx-GO_ADHD-Unnamed_244
Caption: top of the list by performing an incremental enrichment analysis (Methods, see Supplementary Data 4–**5**)  Supplementary Data 5 Gene ontologies of brain disorder risk genes based on cMAGMA
Genes (11): APP, DNM3, E2F4, FADD, HHEX, P2RY2, PPP1CA, RAB4B, TMPRSS2, TRAK1, TRIB1

Column: NIHMS1554664-supplement-Sup_DataSet_5.xlsx-GO_ADHD-Unnamed_245
Caption: top of the list by performing an incremental enrichment analysis (Methods, see Supplementary Data 4–**5**)  Supplementary Data 5 Gene ontologies of brain disorder risk genes based on cMAGMA
Genes (11): AKT1, CFAP91, CFL1, CNTN2, CSPG4, EEF2, NR2F1, STAT3, TRIM71, TUBA3C, ZIC1
